Paper: PMC12525503
Source: Rummagene, which extracts columns of genes from supplementary tables. Genes are given as human symbols even where the study used another organism, and not in the table's order.

Column: ijms-26-09314.nxml-Table_1-Gene
Genes (5): GAPDH HPRT1 IGFBP1 NCOA3 PRL
